Paper: PMC6059674
Gene lists read by software from the paper's tables and supplementary files (Rummagene). Names were converted to human gene symbols, whatever the organism studied; row order is not kept.

Column: mmr-18-01-0230.nxml--Gene
Caption: with each other were extracted from the DEGs as mentioned above (presented in Tables III–**X**)  Driver genes identified by the integrated analysis of the microarray datasets (endometrial carcinoma)MMP11MMP26MYO5BNRG2NRXN2PCOLCEPDGFRBPKD2PNPPPP1R14APRDM1PSTPIP2PTGDSPTGS2R3HDM2RAB25RAB3IPRAPGEF6S100A9SCRIBSEC24DSNTB2SOX9SPINT1SPP1ST14WNT4ZEB1
Genes (28): ABL1 AR ATXN1 C3 CAV1 CD74 COL1A1 COL7A1 CTNNB1 DCN EP300 FBLN2 FOS GNAI2 IGF1 JUN LAMC2 LRP1 MUC1 NID1 PRKD1 PTPN12 SYTL1 TBL1X TCF4 THBS1 TUBA4A VCAN

Column: mmr-18-01-0230.nxml--Unnamed_1
Genes (28): CD14 CDKN2A COL3A1 COL5A1 CRMP1 DBP DDR2 EGR1 ERBB4 F10 FBLN1 FBN1 FLNA FOXO1 HLA-DRA ID3 IGFBP5 LAMB3 MITF MYC PLAT RUNX1T1 S100A8 SERPINA1 SYK TGFB1I1 TJP3 TLR2

Column: mmr-18-01-0230.nxml--Unnamed_2
Genes (28): F2R FZD5 HLA-DMB HOXA10 ID1 ID4 IDE JUND LMO4 LNX1 NCALD NCF2 NR2F2 PATJ PDGFRA PLEKHF2 PTPN13 RAB8B RABAC1 ROR2 SFN SFRP1 TFAP2A TJP2 TLR3 TPD52 TRPC1 WNT5A

Column: mmr-18-01-0230.nxml--Unnamed_3
Genes (28): AMFR AXL BCL11A BCL2A1 BIK BLNK C1R C1S C3AR1 CCND2 CDH11 CDKN1A CDKN2C CFB CGN CLEC3B CLK1 CXADR CXCL10 DNM1 DPYSL2 ECM1 EDNRA EFEMP2 EFS ENO2 TRO USP54

Column: mmr-18-01-0230.nxml--Unnamed_4
Genes (27): EPN3 FOSB GALNT10 GAS6 GATA2 GCH1 GCHFR GPI GPRASP1 HLA-DQB1 HLA-DRB1 HLF HOXA9 ID2 IGFBP4 IGFBP6 IL33 IRS1 KLF5 LAPTM5 LDB2 LUC7L3 MAFB MAL2 MAPK10 WASF2 WNT2

Column: mmr-18-01-0230.nxml--Unnamed_5
Genes (28): MMP11 MMP26 MYO5B NRG2 NRXN2 PCOLCE PDGFRB PKD2 PNP PPP1R14A PRDM1 PSTPIP2 PTGDS PTGS2 R3HDM2 RAB25 RAB3IP RAPGEF6 S100A9 SCRIB SEC24D SNTB2 SOX9 SPINT1 SPP1 ST14 WNT4 ZEB1
